Paper: PMC6970988 (part 1 of 3)
Gene lists read by software from the paper's tables and supplementary files (Rummagene). Names were converted to human gene symbols, whatever the organism studied; row order is not kept.

Column: 41598_2020_57723_MOESM4_ESM.xls-subsets-fibs
Caption: Supplemental Table S6
Genes (838): AADAT ABAT ABCC2 ACKR3 ACOT11 ACP5 ACP7 ACTC1 ACTL10 ACTL7B ACTRT3 ACVRL1 ADA2 ADAMTS12 ADAMTS14 ADAMTS4 ADAMTS6 ADGRA2 ADGRB2 ADGRD1 ADRA1B ADRA2A ADRB2 ADTRP AFF3 AFP AGMAT AGTR1 AIFM3 AKAP19 AKAP6 AKR1E2 ALDH1L2 ALG1 ALG10 AMPH AMZ1 ANGPT1 ANGPTL2 ANGPTL6 ANKRD1 ANKRD34A ANKRD35 ANKRD66 ANXA8 APBA1 APCDD1 APOLD1 AQP1 AQP8 ARHGAP20 ARHGAP28 ARHGAP31 ARHGAP33 ARHGEF39 ARL15 ARL5B ARSI ASAH2 ATAD5 ATP1A3 ATP6V1E2 AUNIP AXIN2 AZGP1 BCL11B BCL9 BDKRB1 BEND4 BHMT2 BLID BMP6 BMPER BMPR1B BRCA2 BRIP1 BST1 BSX BTBD19 BTBD9 C11orf87 C11orf96 C15orf62 C1QTNF2 C1orf54 C3orf18 C3orf62 C3orf70 CACNA1H CADPS CADPS2 CALHM5 CALML4 CARD6 CASP1 CAVIN2 CCBE1 CCDC136 CCDC85A CCIN CCL2 CCN4 CCN5 CCNE2 CD248 CD300E CD86 CDH11 CDH8 CDK15 CDK5R1 CDKN2B CDO1 CEMIP CENPI CENPP CEP57L1 CEP97 CES1 CFAP107 CFAP251 CFD CGAS CH25H CHAC2 CHN1 CHRNA2 CHRNA9 CHST1 CHSY3 CILK1 CIMIP1 CKAP2L CLCN4 CLCN5 CLEC12A CLEC2A CLEC2B CLEC3B CLGN CLIC3 CLSPN CMKLR2 CNIH3 CNTN3 COL10A1 COL12A1 COL14A1 COL15A1 COL3A1 COL6A3 COL8A2 COLEC12 CORIN COX7A1 COXFA4L3 CPEB1 CPED1 CPNE6 CPT1C CPXM2 CR1L CRABP1 CRABP2 CRACR2A CRNN CSPG4 CUBN CXCL12 CYB5R2 CYS1 CYTL1 DAAM2 DACT1 DAPK2 DBF4B DCBLD1 DCLK2 DCN DDIAS DDR2 DEPDC7 DEPTOR DGAT2L6 DGKB DGKI DIO2 DIRAS1 DISC1 DISP2 DKK1 DKK2 DLX2 DMD DNA2 DNAH14 DOCK10 DOK5 DOK6 DPT DTX3 DUSP7 DUSP9 DZIP1L E2F1 E2F8 EBF1 ECM2 ECSCR EDNRA EFHD1 EID3 ELAPOR2 ELOVL4 EMB EN1 ENOX1 ENPP1 ENPP2 ERCC6L ESCO2 ESM1 ETV2 EVI2B EXD1 EXO1 F10 FAAP24 FABP3 FAM107A FAM111B FAM13C FAM167A FAM167B FAM180A FAM241A FAM43A FANCB FANCM FAP FAR2 FAT4 FBLN2 FBLN5 FBLN7 FBN2 FBXL7 FBXO10 FCHSD1 FCRLB FETUB FGF13 FGF7 FGFR2 FGFR3 FILIP1 FIRRM FITM2 FLI1 FLRT2 FMN1 FMN2 FMO3 FMOD FNDC1 FOXE3 FOXF1 FOXF2 FOXL2 FOXQ1 FPR1 FRMD5 FRY FZD9 GAB2 GABBR2 GABRE GAD1 GAL GAL3ST4 GALNT15 GALNT5 GAN GAS1 GAS7 GASK1B GATA2 GATA3 GATA6 GBP5 GCGR GCK GCKR GDF6 GEM GFOD1 GFPT2 GH2 GHR GHRHR GK GLB1L GLB1L3 GNB4 GPNMB GPR132 GPR139 GPR153 GPR32 GPR37 GPRASP3 GRAMD1B GRAMD1C GREM1 GREM2 GRIA3 GRID1 GRIK2 GRK3 GRK5 GYPE H2AC11 HAND1 HAND2 HAPLN1 HAS2 HCFC2 HCLS1 HCST HDAC9 HDX HECW2 HEPH HERC3 HHATL HHIPL1 HHIPL2 HIC1 HIPK3 HLX HMCN1 HOXD1 HOXD3 HOXD4 HROB HS3ST3B1 HSPB3 HSPB6 HSPB7 HSPBAP1 HTR1D HTR2A HTRA3 HUNK HYAL3 IFITM10 IGDCC4 IGF2BP1 IGFBPL1 IKZF1 IKZF2 IL13RA2 IL20RB IL21R IL2RA IL34 IL7R INHBB INKA1 INPP4B INSR INSYN2B IQGAP3 IRAK3 IRX1 ISLR ITGA1 ITGA4 ITGA8 ITGBL1 ITPKA JAM2 JCAD JHY KALRN KANK4 KCNAB3 KCNE4 KCNJ4 KCNK2 KCNMB4 KCNN1 KCNS3 KHDC1 KIAA0408 KIAA1549L KIF13A KIF14 KIF15 KIF19 KIF24 KIF26B KIF7 KLF17 KLK14 KMT2D KNCN KRT34 KRTAP1-1 KRTAP1-5 KRTAP2-3 KRTAP21-2 KY L1TD1 LAMA2 LAPTM5 LAYN LCOR LCTL LDB2 LDHD LDLRAD4 LILRB5 LIN9 LMAN1L LMNB1 LNX1 LOXHD1 LRATD1 LRP8 LRRC17 LRRC2 LRRN3 LSAMP LTBP1 LUM LURAP1 LY6K LY96 LYPD2 LYPD6 LYPD6B MAB21L1 MAFB MAGI2 MAGOHB MAMLD1 MAMSTR MAP2K6 MAP4K2 MAP6 MAP6D1 MARCHF3 MARCHF4 MASP1 MAST1 MCM10 MEDAG MEF2C MEIS1 MEIS2 MEOX2 METAP1D MEX3B MFAP4 MFAP5 MGARP MGAT3 MICU3 MKX MME MMP1 MMP10 MMP16 MMP3 MN1 MND1 MOCOS MPIG6B MPP4 MS4A12 MSX1 MTBP MTFR2 MTSS2 MUCL1 MXRA5 MYH2 MYL11 MYO15A MYO9B N4BP2 NAALADL1 NACC2 NAF1 NALCN NAP1L3 NCALD NDNF NELL2 NES NEURL1B NFASC NFATC1 NFATC2 NGF NHERF2 NHSL1 NLGN1 NOM1 NPAS2 NPR3 NPTX2 NR2F1 NRN1 NRXN1 NTF3 NTM NTRK3 NTSR1 NYNRIN ODAPH OLFM1 OLFML2B OLFML3 ONECUT3 OPCML OR10P1 OR13F1 OR1L4 OR2A2 OR51B2 OR6Q1 ORC1 OSM OSR2 OXTR PABPC5 PALM3 PAMR1 PAPPA PAQR5 PARVB PAX6 PBX4 PCDH10 PCDH18 PCDHA3 PCDHA5 PCDHGB2 PCSK2 PDCD1LG2 PDE11A PDE1C PDE4B PDE5A PDE7B PDGFRA PDP2 PDZK1 PDZRN3 PELI2 PGF PID1 PIGW PITPNM3 PITX1 PITX2 PKDCC PLAC9 PLCB1 PLCE1 PLCL2 PLEKHA8 PLPPR3 PLSCR4 PLXDC2 PLXNA2 PLXNC1 PNPLA3 PODXL POLN POMC POPDC1 POPDC3 POSTN PPFIBP2 PPIP5K1 PPP1R36 PRDM1 PRDM5 PRDM8 PREX1 PRKAR2B PRKG1 PROKR1 PRPH2 PRR16 PRRX1 PRSS12 PRSS36 PSG5 PTGDS PTGER3 PTGFR PTGIR PTGIS PTHLH PTPN22 PTPN7 PTPRB PTPRR PTX3 PWWP3B PYGO1 QTRT2 RAB3IL1 RAB7B RAD54L RADIL RAMP3 RASAL3 RASD2 RASIP1 RASSF2 RBFOX1 RBL1 RBM24 RBP1 RBPMS2 RCAN3 REP15 RFLNA RFTN2 RFX2 RFX8 RFXAP RGCC RHBDL2 RHOJ RHOU RIMS1 RIPOR2 RNF112 RNF144A RNF150 RNF152 RNF157 RNF166 RORA RORC RPP25 RSKR RUNDC3B RUNX1T1 S1PR1 S1PR3 SAMD14 SARM1 SAXO1 SCARF1 SCARF2 SCG5 SCIN SCUBE1 SCUBE3 SELPLG SEMA3A SEMA3D SEMA5A SERPINB2 SERPINB7 SERPINF1 SFRP1 SFRP2 SGCD SGCG SGO1 SH3RF3 SHISAL1 SHOX2 SLC1A2 SLC25A27 SLC25A51 SLC25A52 SLC27A3 SLC38A4 SLC46A1 SLC49A3 SLC5A9 SLC6A15 SLC6A5 SLC7A7 SLC8A1 SLC9A7 SLC9A9 SLFN11 SLFN12 SLIT2 SLIT3 SMAD9 SMIM43 SNAI1 SNCAIP SNX22 SOCS2 SOX13 SOX14 SPACA6 SPANXA1 SPC24 SPC25 SPRR1A SPRR2F SPRR3 SRGN SRPX2 SSTR1 ST6GALNAC5 ST8SIA2 STARD5 STAT4 STEAP1B STIMATE STON1 STPG1 STPG3 STXBP6 SULF1 SV2A SWT1 SYNDIG1 SYNE3 SYT8 TAF13 TAFA5 TBX15 TBX18 TBX5 TCEAL7 TCP11L1 TEK TENM2 TENM3 TENT5B TESK2 TET1 TEX47 TFAP2A TFAP2C TFAP2E TGFB2 TGFB3 THBD THBS2 THY1 TIAM1 TIMP3 TIPE3 TIRAP TM4SF20 TMA16 TMEM117 TMEM171 TMEM190 TMEM200A TMEM204 TMEM240 TMEM81 TMOD2 TMPRSS3 TNFSF4 TP53I11 TP53TG3 TRAIP TRERF1 TRMT9B TRPC4 TSGA10IP TSHZ2 TSKS TSPAN11 TSPAN2 TUB TWIST1 TWIST2 UBXN11 UCN2 UCN3 UFSP1 ULBP1 ULK4 URAD UST VASH2 VAT1L VEGFC VEPH1 VGLL1 VGLL3 VILL VSTM4 WFDC1 WIPF1 WNT2 XG XYLT1 YY2 ZCCHC18 ZEB2 ZFAND4 ZFP69 ZFPM2 ZG16 ZGRF1 ZIK1 ZNF154 ZNF283 ZNF30 ZNF347 ZNF365 ZNF367 ZNF385D ZNF420 ZNF461 ZNF469 ZNF471 ZNF501 ZNF506 ZNF521 ZNF528 ZNF548 ZNF662 ZNF718 ZNF738 ZNF79 ZNF843 ZSCAN5A

Column: 41598_2020_57723_MOESM4_ESM.xls-subsets-UDRPC
Caption: Supplemental Table S6
Genes (441): ABCA3 ABCC6 ACE ACMSD ACSM1 ACSM2A ACSM3 ACSM5 ACTR3C ACTRT2 ADAMTS3 ADAT2 ADORA2B ADSS1 ALAS2 ALDH1A1 ALDH5A1 ALG10B ALPK3 ALX4 AMBP AMY1A ANKRD45 ANKRD6 ANO7 AP1M2 AP1S3 ARAP2 ARHGAP26 ARHGAP45 ARHGEF5 ART3 ASB9 ASIC2 ASRGL1 ATP8A1 ATP8A2 B3GAT2 B3GNT5 B3GNT7 BCO2 BEAN1 BEND5 BEX2 BEX5 BIRC3 BMP2 BMP4 BMP8B BTC C12orf76 C19orf33 C1QTNF8 C1orf115 C6orf52 CA11 CA2 CALCRL CAPN12 CARF CASP10 CCDC125 CCDC191 CCDC198 CCDC68 CCL28 CDH23 CDH6 CDHR1 CDKL2 CDON CDS1 CELSR1 CELSR2 CERS4 CFAP263 CFAP46 CFAP65 CFAP69 CFAP90 CFAP96 CFI CGB7 CHMP4C CHST9 CIMAP1D CIMAP3 CITED4 CLDN1 CLDN10 CLDN16 CLDN2 CLEC18A CLEC4E CLMN CLYBL CNFN CNTFR COL4A4 COL4A5 CPM CRYM CTSH CTSV CTTNBP2 CYP2J2 CYP3A5 DBH DCDC2 DENND2D DHRS13 DNAAF19 DNAAF4 DNAI4 DNAJC22 DRC10 DSC2 EFCAB7 EFHB EFNA1 EGLN3 ELF3 ELSPBP1 ENPEP EPCAM EPHX2 EPHX4 ERBB3 ERLN ESRRG ETNK2 EVPL F2RL1 F2RL3 FAAH FAHD2B FAM186B FANK1 FBXL19 FBXO15 FCHO1 FGD4 FGR FHIT FIGN FMO4 FOXE1 FRMD4B FZD3 GAL3ST1 GAL3ST3 GALNT14 GALNT16 GALNT3 GCHFR GCNT2 GCNT3 GDPD1 GGT1 GKAP1 GLDC GNG7 GOLGA6L10 GOLT1A GPR160 GPR31 GPR39 GPR61 GPRC5C GRB14 GRB7 GSTO2 GUCY1A1 HABP2 HAS3 HLF HMGN5 HNF1A HNF1B HOOK1 HOXA2 HOXA6 HOXC11 HPGD HS3ST1 HS6ST2 HSD17B7 HSD17B8 HSF2BP IDNK IFIH1 IFIT2 IFT140 IGFBP2 IGK IGSF1 IGSF22 IGSF3 IL1R2 IL6R ILDR1 IRF6 ITGB3 ITGB6 ITM2A KBTBD11 KCND1 KCNIP1 KCNJ16 KCNJ9 KIAA0040 KIAA1217 KIAA1671 KIRREL1 KLHDC7A KLHL13 KLHL23 KLK5 KMO KRT8 KRT80 KRTAP10-4 L1CAM LAMA1 LAMA3 LGALS9B LGALSL LHX1 LIPG LRATD2 LY6G6C LYPD5 MAB21L4 MACROD2 MAL2 MAOB MAP7 MAPK10 MARCHF9 MARVELD2 MATCAP2 MCF2L MCTP1 MERTK MESP1 MEX3A MGAT4A MIA2 MMP7 MOGAT2 MPZL2 MPZL3 MSLN MSMP MT1B MTSS1 MYLIP MYO5C N4BP2L1 N4BP3 NANOS1 NCMAP NEFL NFE2L3 NGEF NKAIN4 NME5 NOVA1 NPHP1 NPM2 NPY1R NR1H3 NRCAM OCLN PABPC3 PADI1 PAPLN PARD6B PDE6B PDZK1IP1 PER1 PIK3AP1 PIK3C2B PKIB PLA1A PLAAT4 PLAAT5 PLCD3 PLCH1 PLEKHH2 PLLP PMS2 PNMA2 PNMA8A PPARG PPL PPM1J PPP1R14C PPP1R9A PRKCZ PROM1 PRSS53 PRXL2A PTPN3 PTPRD PTPRN2 RAB19 RAB20 RAB26 RAB9B RAPGEF3 RASD1 RASL10B RBM38 REC8 REL RETREG1 RGS17 RHEX RINL RLN2 RNF122 RNF180 RNF207 RPS6KA1 RSPH1 RTP4 SAA1 SALL2 SAXO5 SCAND3 SDR42E1 SEC31B SEMA4D SEMA6A SERPINA1 SERPINI1 SETD9 SGK2 SGPP2 SH2B2 SH2D3A SHANK2 SHC3 SHISA2 SHISA9 SHLD1 SIK1 SKAP1 SLAIN1 SLC16A12 SLC17A3 SLC22A5 SLC23A1 SLC24A5 SLC25A29 SLC29A4 SLC3A1 SLC40A1 SLC67A2 SLC7A2 SLCO4C1 SLITRK4 SLPI SMPDL3B SNX10 SOX2 SPAG4 SPINK13 SPNS3 SPTLC3 SPX SRSF12 SST ST6GAL1 STK33 STXBP2 SULT1C2 SYCE3 SYT13 TACSTD2 TBC1D32 THAP2 THAP9 TLE6 TLR3 TMC4 TMEM139 TMEM169 TMEM178A TMEM196 TMEM45B TMEM63C TNFAIP3 TNFSF10 TNK1 TRAF1 TRIM17 TSPO2 TSTD1 TTC39A TTC9 TTYH2 TUBB4A UGT2B7 UGT8 UPK1B USP43 VAMP8 VANGL2 VCAM1 VSIG1 WNT10A WNT7A WWOX XKR4 YIPF7 ZBED2 ZBED3 ZC2HC1C ZFP2 ZMAT1 ZNF169 ZNF253 ZNF254 ZNF280B ZNF285 ZNF311 ZNF396 ZNF43 ZNF470 ZNF653 ZNF709 ZNF711 ZNF785 ZNF792 ZNF808 ZNF816 ZNF835 ZNF853 ZSCAN16

Column: 41598_2020_57723_MOESM6_ESM.xls-subsets-NOCHIR
Caption: Supplemental Table S8
Genes (814): ACE ACOT4 ACSM1 ACSM2A ACSM2B ACSM3 ACSM5 ADAM12 ADAM28 ADAMTS6 ADAMTSL1 ADAP2 ADGRG6 ADPRH ADSS1 AIF1 AK7 AKR1E2 ALDH8A1 ALG10 ALG10B ALOX15B ALPK2 AMOTL2 ANK1 ANKMY1 ANKRD34B ANKRD45 ANLN ANOS1 AP1M2 AP4S1 APAF1 APOBEC3B APOL3 APOLD1 AQP1 AQP5 ARC AREG ARHGAP28 ARHGAP42 ARHGEF39 ARL9 ART3 AS3MT ASAP3 ASF1B ASPM ASRGL1 ATAD2 ATAD5 ATP6V1E2 ATP8B1 AUNIP B3GALT4 BARD1 BCO2 BDNF BEST4 BEX1 BHMT2 BLM BMAL2 BMP8B BMPR1B BRCA1 BRCA2 BRICD5 BRIP1 BST2 BUB1 BUB1B C1QL3 C5 C5orf34 C8orf34 C9orf50 CA3 CABCOCO1 CALML4 CAND2 CAPN5 CATSPER1 CBLN3 CBX2 CBX7 CCDC13 CCDC18 CCDC181 CCDC183 CCN2 CCNA2 CCNB2 CCNE1 CCNE2 CCNF CCSAP CD180 CDC20 CDC25A CDC25C CDC45 CDC6 CDCA2 CDCA3 CDCA5 CDCA8 CDH11 CDH23 CDH9 CDHR1 CDHR3 CDK1 CDKL1 CDKN2AIP CDKN2C CDKN3 CDO1 CDON CEACAM16 CENPA CENPE CENPF CENPH CENPI CENPK CENPP CENPU CENPV CEP128 CEP162 CEP55 CEP57L1 CEP72 CEP97 CFAP144 CFAP20DC CFAP221 CFAP418 CFAP70 CFAP90 CHAC2 CHRDL1 CHRM3 CHRNA2 CHST9 CILK1 CIMIP1 CIP2A CKAP2L CLGN CLIC3 CLSPN CLTRN CLVS1 CNKSR1 COCH COL20A1 COL6A3 COL9A1 COLEC10 CORO1A CORO6 COX7A1 CPA4 CPM CPT1C CRACDL CREB3L3 CRH CRIP1 CRISPLD1 CRNN CRPPA CSKMT CSPG5 CST6 CTAG2 CTSF CTSV CXCL14 CYB5R2 CYP2U1 CYTL1 DAGLA DAPP1 DBF4B DCAF12L1 DDI2 DDIAS DEFB1 DENND2A DEPDC1 DEPDC1B DEPDC4 DEPDC7 DEPTOR DGKE DIAPH3 DIRAS2 DISC1 DLGAP5 DMBT1 DNA2 DNAAF10 DNAH2 DNAH5 DNAH7 DNASE1 DOCK2 DOP1B DPYD DRC10 DRC3 DSEL DTL DUSP9 DYNLRB2 DZIP1L E2F1 E2F2 E2F8 EDN1 EFEMP1 EFHB EFHC2 EGFL7 EID3 EMB EMP2 ENPP3 ENPP7 ERCC6L EREG ERICH5 ERLN ESCO2 ESRP2 ESRRG ETNK2 EVPL EXD1 EXO1 EYA2 FAAP24 FAHD2B FAM110C FAM131A FANCB FANCI FANCM FAR2 FAT4 FBXL13 FBXL7 FBXO15 FBXO43 FEZ1 FGD4 FGF1 FGF22 FGFR2 FGFR3 FIGN FILIP1 FIMP1 FIRRM FMNL3 FNDC11 FNDC7 FOLR2 FOXC2 FOXE1 FOXM1 FRAT2 FRMD4B FUT9 FXYD4 FZD4 FZD9 GABPB2 GABRE GAD2 GAL GAL3ST3 GALNT3 GALNT6 GAS1 GATA4 GBP3 GDPD5 GEN1 GINS2 GINS4 GJB1 GK GLIS1 GNG4 GNRH1 GOLT1A GPR39 GPRASP1 GPSM3 GRAMD1C GREM1 GRM1 GSTM4 GTSE1 GUCY2D GYPC GZMH H1-1 H1-3 HACD4 HASPIN HAUS5 HAVCR1 HCRT HELLS HES6 HJURP HLA-DOA HMMR HPSE HRCT1 HROB HSD17B7 HSF2BP HSPA4L HSPBAP1 HVCN1 IFIT2 IFT70A IGFBP2 IGFBPL1 IGK IGSF9 IHH IL17RB IL2RA IL6 INSR IPCEF1 IQGAP3 ITGA1 ITGA11 ITGA4 ITGA7 ITGB6 ITM2A ITPRIPL1 IYD JAM3 JCAD JDP2 JPH1 KCNE3 KCNIP1 KCNK5 KCNK6 KCNMB4 KCNS1 KCNT1 KCNT2 KCTD16 KCTD4 KDM4D KDM5D KHDC1 KHK KIAA1549L KIF11 KIF14 KIF15 KIF18A KIF20A KIF20B KIF23 KIF24 KIF2C KIF4A KIFC1 KIRREL1 KL KLHDC7A KLHL35 KLHL38 KLRG1 KNL1 KRT40 KRT80 KRT84 KRTAP3-2 KRTAP6-2 KRTAP8-1 L3MBTL1 LAYN LCA5 LCE3E LIFR LILRA2 LIN7A LIN9 LIPC LMNB1 LNP1 LOC391322 LOC728392 LOXL3 LOXL4 LPCAT2 LRFN1 LRIG1 LRRC34 LRRC8C LRRIQ1 LRRK1 LRRK2 LTBP1 LUM LY6G6C LYPD5 LYSMD1 MACF1 MAGEE1 MAP4K2 MAP6D1 MARCHF3 MATN3 MBOAT1 MCF2L MCM10 MELTF MESP1 MIA2 MKI67 MND1 MNS1 MOB3B MOG MOGAT2 MORN1 MT1H MTARC2 MTBP MTCP1 MTFR2 MX1 MYBL1 MYH11 MYL3 MYO15A MYO1G NAAA NAALADL1 NACAD NANOS2 NAP1L3 NBEA NCAPG NCAPG2 NCAPH NCCRP1 NDC80 NDN NEB NEFH NEFM NEGR1 NEK2 NEXN NID1 NID2 NIPAL1 NLGN1 NLGN4Y NLRP1 NMU NOCT NOG NOSTRIN NOVA1 NPR3 NPY5R NR1H3 NR1H4 NR3C2 NRGN NSUN7 NTN4 NUF2 NUP62CL NUSAP1 NYNRIN OBSCN OCLN ODAPH ODF2L OGFRL1 OIP5 OLFM1 OLFML2A OR4D10 OR8U9 ORC1 OTOF OXCT2 P2RX2 PABPC4L PABPC5 PADI1 PAIP2B PALM3 PALMD PAQR7 PBK PCDH1 PCDH20 PCED1B PCLO PDCD1LG2 PDE11A PDE3B PDGFD PDGFRB PDZD2 PDZK1 PEAR1 PELI2 PF4 PKHD1 PKN3 PLA2G2A PLAAT1 PLAAT5 PLAC8 PLEKHA6 PLEKHA7 PLEKHG4 PLEKHM3 PLGLB2 PLK4 PLLP PLPPR5 PLSCR4 PM20D2 PMCH PNMA6A PNPLA3 POLE2 POLQ POLR3G POU4F1 PPFIA2 PPIL6 PRAME PRIM1 PRKAR2B PROZ PRR11 PRRG4 PRTG PSMC3IP PSRC1 PTGDS PTGER1 PTGS1 PTHLH PTN PTPN14 PTPRH PTPRN2 PTTG2 PYROXD2 RAB26 RAB40B RAD51AP1 RAD54L RADX RALGPS2 RALYL RANBP17 RAPGEF3 RAPGEFL1 RARB RASL11A RASL12 RASSF2 RBM14 RCOR2 RDM1 RFLNA RFTN1 RGS4 RGS5 RILPL1 RIMKLA RIPPLY1 RLN2 RMI2 RNF144A RNF157 RNF175 ROPN1L RPS6KA5 RRM2 RSKR RSPH14 RSPH9 RTKN2 RTP4 RUNDC3B RYR3 SACK1D SAMD8 SAPCD2 SARDH SASS6 SCAI SCG5 SCLT1 SCN3A SCUBE1 SEC16B SEMA4A SERPINB7 SERPINF2 SFMBT1 SGIP1 SGK2 SGO1 SGO2 SHCBP1 SHLD1 SIDT1 SIX1 SKA1 SKA3 SLAIN1 SLC14A1 SLC16A10 SLC16A8 SLC17A1 SLC17A3 SLC17A4 SLC1A2 SLC22A7 SLC23A1 SLC24A5 SLC25A21 SLC25A27 SLC25A51 SLC27A2 SLC2A12 SLC35G1 SLC38A11 SLC3A1 SLC40A1 SLC49A3 SLC6A7 SLC8A1 SLFN11 SLFN13 SLIT3 SLITRK5 SNAI1 SNX22 SORCS3 SOX11 SOX15 SOX9 SPAG1 SPAG5 SPC24 SPC25 SPEF2 SPEG SPINK5 SPNS3 SPRR2F SRPK3 SRPX SSC4D STAC STAMBPL1 STIMATE STON1 STRC SUCNR1 SYCE3 SYCP2 SYK SYNE1 SYNM SYNPO SYTL4 TAGLN3 TAL1 TBC1D32 TBX18 TCF19 TCP10L TDRKH TENM3 TENT5B TESC TESMIN TET1 TEX15 THBS1 TICRR TIGD2 TINAG TINAGL1 TLCD1 TLR3 TLX1 TM4SF18 TM6SF1 TM6SF2 TMA16 TMEM171 TMEM178A TMEM196 TMEM200B TMEM240 TMEM72 TMSB4Y TNFAIP6 TNFRSF18 TNNT1 TONSL TOP2A TOX3 TP53I11 TPX2 TRAIP TRERF1 TRIM17 TRIM45 TRIM7 TROAP TRPV4 TSLP TSPAN2 TSPAN7 TSPO2 TTK TULP1 UFSP1 UGT2A3 ULBP3 ULK4 UNC5CL UPK1B USP17L10 USP9Y VASH1 VCAM1 VEGFC VGLL1 VSTM4 WAS WDHD1 WDR62 WDR76 WNK3 WNK4 WNT3 XIRP1 XRCC2 ZC2HC1C ZDBF2 ZFP14 ZFP37 ZFY ZG16 ZGRF1 ZMYND12 ZNF214 ZNF215 ZNF230 ZNF257 ZNF347 ZNF365 ZNF367 ZNF385B ZNF385D ZNF404 ZNF439 ZNF469 ZNF487 ZNF493 ZNF501 ZNF528 ZNF543 ZNF551 ZNF607 ZNF625 ZNF662 ZNF681 ZNF682 ZNF738 ZNF790 ZNF81 ZNF860 ZNF879 ZNRF2 ZP1 ZPLD1 ZSCAN1 ZSCAN5B ZSWIM3

Column: 41598_2020_57723_MOESM6_ESM.xls-subsets-CHIR
Caption: Supplemental Table S8
Genes (279): ACOT11 ADAM18 ADAMTS14 ADGRD2 ADGRG2 ADRA2A AK9 ALAS2 ALG1 ALKAL2 ANGPTL2 ANKEF1 ANO9 APCDD1 AQP3 AR ARHGAP31 ARHGEF6 ASAH2 ASS1 B3GAT1 BCHE BCL2L15 BFSP1 BTBD9 C11orf96 C1orf226 C2orf72 C3AR1 CA8 CACNA1H CACNA2D3 CACNB2 CACNB3 CACNB4 CACNG1 CALCB CALML3 CALY CATSPERZ CCDC148 CCDC149 CCL20 CD1E CD274 CDH3 CDHR5 CDK5R1 CDKAL1 CDKN2B CEBPA CGB1 CHGB CHST1 CLCN4 CLDN3 CLEC2D CMKLR1 CNTFR CPT1A CPZ CRACD CRMP1 CRTAC1 CTSS CXCR4 CYP1A1 CYP24A1 CYP3A7 DCAF15 DKKL1 DMRTA1 DNAJC12 DNER DNM3 DOHH DRAXIN DTX3 EBI3 ECRG4 ELMO3 EML2 EN2 ENTPD1 ENTREP1 ERV3-1 FAM171A2 FAM43A FAM53A FBXO10 FGF13 FGL2 FRMD5 GAB2 GAD1 GASK1B GCH1 GEM GLI4 GOLGA7B GPM6A GPNMB GPR137C GRIK2 GRIN2A GRTP1 H2AC4 H2BC15 H2BC21 HCST HDAC9 HEY1 HEY2 HHIPL2 HTR5A HUNK HYAL3 IDUA IGFN1 IL10 IL16 INPP4B INSYN2A ISG20 ISLR2 ITPKA KANK4 KDM6B KIF1A KIF26B KLC4 KLF4 KLF8 KLHDC7B KLHL25 KMT2D KRTAP10-4 KRTAP2-3 KSR2 LAGE3 LCE1E LCP1 LIMS3 LMO1 LMO2 LONRF3 LRAT LRRC15 LRRC4C LRRTM1 MAFB MAP3K8 MMP26 MNMIP1 MOGAT3 MPIG6B MTHFD2L MUCL1 MYO18A MYO9B NALCN NCALD NCOR2 NDNF NEBL NHSL1 NKAIN4 NKX6-2 NODAL NOTUM NPAS2 NPR1 NRCAM NRN1L NRXN3 NTNG2 NTRK2 NUTM2A OAS1 OAZ3 OLFML3 OVGP1 PALD1 PARD3B PARVB PCDHGA11 PDE8B PDK4 PDZRN3 PFKFB2 PHACTR1 PKNOX2 PKP3 PLA2G4A PLA2G4C PLCB1 PLCD3 PM20D1 PPFIBP2 PRH1 PRKN PROX1 PTCHD1 PTCHD4 PTPRZ1 PTX3 RAB11FIP4 RAB3D RAB3IL1 RASGEF1B RASGRP1 RASSF9 RBP4 RENBP RGL3 RGL4 RHOU RIN3 RORC S100A9 S1PR1 S1PR3 SACK1B SAG SCEL SEMA5A SERPINB2 SERPINB4 SGPP2 SHC2 SHISAL1 SLC13A5 SLC17A7 SLC1A3 SLC35F3 SLC7A7 SLN SNAP25 SORCS1 SOWAHB SP5 SPACDR SPATA6L SPTSSB ST14 ST8SIA5 STBD1 TCF23 TGFB2 THBD TMC2 TMEM200A TMEM217 TMEM233 TMEM255B TMPRSS5 TMTC2 TNF TNRC6C TRAF1 TRIM62 TSPAN11 UGT1A1 USP20 VILL WDR86 WFDC1 WHRN WNT10A XDH YY2 ZBTB39 ZDHHC15 ZNF516 ZNF570 ZNF628 ZNF696 ZNF768 ZNF79

Column: 41598_2020_57723_MOESM5_ESM.xls-subsets-B4_HFF_iPSC
Caption: Supplemental Table S7
Genes (286): ABCA5 ABO ACCS ACP7 ADAM12 ADAMTSL1 ADRA2A AK7 AMY1A ANKRD24 ANKRD42 ANO7 APAF1 AQP10 ARSD ASB18 ASTN1 ATP8B1 BACH2 BAGE BFSP1 BNIPL BSND BTBD8 BTBD9 C11orf96 C17orf107 C3orf62 CACNB4 CADM2 CATSPER2 CCDC69 CCDC78 CD1D CD72 CEBPA CEP162 CFAP69 CFAP90 CHODL CLEC2D CLIC6 COL12A1 COL22A1 COL6A3 CPA4 CSKMT CSPG4 CYP27C1 DACT2 DDIT3 DDTL DEFB119 DHRS2 DLG2 DNAH10 DNER DOCK3 DOK6 DRC10 DRC12 DZIP1L EGF EIF1AY ESAM F8 FAM110C FAM167A FAM167B FAM43A FBP1 FBXL13 FCGBP FGD2 FMN2 FMNL3 FOXI3 FRY FUT2 FYB2 G0S2 GABPB2 GAD1 GFRA2 GJD3 GPR173 GPRASP1 GPT GRHL2 GRM3 GRXCR2 GSAP GZMH HAO2 HHATL HOMEZ HOXB3 HPSE HRCT1 HS3ST4 ICA1L IFIH1 IFIT3 IKZF2 IL11 INSM1 IRX1 ITGB8 IYD JAKMIP1 JAKMIP3 JRKL KCNN3 KDM5D KIAA0825 KIAA1549L KIAA1755 KIF24 KIRREL1 KLF9 KLHL14 KLHL34 KREMEN2 KSR1 KSR2 LCA5 LCOR LDHC LDLRAD1 LEF1 LGR6 LHX6 LIN7B LPIN3 LRCH1 LRRC2 LRRC30 LRRC37A3 LRRC4 LRTM2 LTBP2 LURAP1 LYSMD1 MACROD2 MAGEA4 MAP3K5 MAP6 MARCHF8 MB MBNL3 MCOLN3 MCTP2 MFAP4 MICU3 MPV17L MTCP1 MXRA5 MYL5 MYO15A NALCN NAV3 NBEAL1 NCOA2 NDNF NFIA NLGN4Y NLRC5 NMNAT1 NPIPB6 NRXN3 OAS3 OBSCN OR4D10 PABIR3 PADI1 PADI3 PAQR7 PBX4 PHACTR1 PID1 PIEZO2 PIWIL2 PKP3 PLAAT4 PLCXD2 PLD1 POLR2M POMK POU6F1 PPM1K PRKN PSD4 PSG11 PTPN14 PTPN3 PXDC1 PYDC1 PYGM PYROXD2 QNG1 RAB39A RABEP2 RAMP2 RASIP1 RBM24 RGS20 RGS7 RHBDL2 RILPL1 RIN3 RNF180 RNF212 RNF217 RSPH3 RUBCNL RYR2 S100A14 SATB2 SAXO1 SCARF2 SCML1 SIX6 SLC15A2 SLC24A3 SLC29A4 SLC7A10 SLFN13 SLITRK2 SNX29 SOCS7 ST3GAL6 SUSD5 SYDE2 SYK SYNC SYNDIG1L TACSTD2 TAF13 TANC2 TBC1D9 TCEA3 TFCP2L1 TFR2 TGFB1 THSD7A TIRAP TMEM163 TMEM182 TMEM240 TMSB4Y TMTC2 TNFAIP3 TNFRSF19 TNNT2 TRABD2A TRDN TRIM62 TRPS1 TRPV3 TWIST2 USHBP1 USP18 USP2 USP9Y UTY VCX WDR31 WFDC1 WHRN XKR4 ZACN ZBTB20 ZBTB22 ZBTB47 ZFHX3 ZFY ZNF236 ZNF354B ZNF385C ZNF41 ZNF714 ZNF732 ZNF778 ZNF790 ZNF793 ZNF860

Column: 41598_2020_57723_MOESM5_ESM.xls-subsets-ESCs
Caption: Supplemental Table S7
Genes (182): AARD ABCB4 ABHD14B ACHE ACRBP ACVR1C ADAMTS15 ADGRD2 ADGRG3 AFAP1L1 AFF3 ALAS2 AMBN ANO5 ANPEP AOC2 APC2 ARHGAP25 ARHGEF25 ASGR2 ATP4A BAHCC1 BCHE C12orf42 C16orf90 C2orf72 C4A C5orf58 CA4 CCDC152 CD177 CD248 CD300A CEBPE CEL CFAP107 CFAP144 CLCF1 CLDN2 CLEC3B CORT CRYBB2 CSHL1 DAAM2 DENND2C DIPK1C DQX1 DRC5 DUX1 ECEL1 ENPP7 EYA2 FAM107A FAM124B FAM135B FBXL8 FGF18 FOXE3 GABRG2 GALNT13 GAS2L2 GATA2 GBX2 GFRA1 GLDN GNMT GOLGA6A GPR37L1 GPR61 GRAMD1C GRHL3 GRM1 GRM8 GSTA1 HCLS1 HES5 HOXC10 HTR5A IGSF11 IL10 IL20RB IRAK4 IRF8 JOSD2 KCNJ2 KCNJ4 KCNS1 KCNT1 KLHL29 KLK14 KRT40 KRT84 LAMA2 LCAT LHFPL1 LOC391322 LOXHD1 LPAR6 LRRTM1 LYG1 MAGEL2 MBD3L5 MEPE NBPF8 NLRP1 NTN4 NTNG2 NTRK3 OCA2 OR10P1 OR7D4 OTOF P2RX2 PALMD PARVB PCDHB16 PCSK2 PDE1B PGLYRP4 PHYHIP PKD1L2 PLGLB2 POU6F2 PPFIA4 PRRG4 PTGER1 PTPN7 PTPRE RAB33A RASGRP4 RAX2 RGPD1 RGS6 SAXO4 SAXO5 SCUBE3 SEC16B SERINC4 SIGLEC14 SLAMF8 SLC13A4 SLC17A7 SLC22A5 SLC44A5 SLC52A1 SLC5A12 SLCO1A2 SLN SP140L SPANXA1 SPARCL1 SPATA18 SPATA21 SSTR1 ST8SIA5 SYNE1 SYT9 TAFA5 TCL1A TMC2 TMEFF2 TMEM117 TMEM229B TMEM61 TNNT3 TSPO2 UGT1A1 UPK3B URAD VAMP5 VCY VWC2 WNK4 WNT5B XDH XIRP1 ZFP2 ZFP57 ZNF404 ZNF483 ZNF610 ZSCAN1

Column: 41598_2020_57723_MOESM5_ESM.xls-subsets-ESCs_AND_B4_HFF_iPSC
Caption: Supplemental Table S7
Genes (472): A4GALT ABCC8 ABCD1 ABCG1 ACACB ACAP1 ACOT11 ACTN2 ADAM11 ADAMTS13 ADAMTS14 ADAMTS16 ADARB2 ADCK5 ADCY9 ADGRA2 ALDH1A3 ALG10B ALOX15B ALPG ANG ANGPTL2 ANK1 ANKDD1A ANKRD13B ANO9 AP3B2 APOL2 AR ARAP3 ARFGEF3 ARHGAP33 ARHGEF17 ARK2C ARMC12 ARSA ASIC1 ASPRV1 ATP10B ATP1A3 ATP1B2 ATP7A ATP7B BAIAP3 BATF2 BCAR3 BCL3 BCLAF3 BEND7 BEST4 BHLHE41 BICDL2 BMP1 C3orf18 C6orf47 CACNG1 CALML3 CALN1 CAPN11 CASKIN1 CCBE1 CCDC146 CCDC18 CCDC88B CD1E CD37 CDAN1 CDHR3 CELA2A CEP126 CEP57L1 CFAP20DC CGB1 CHADL CHRNA3 CILP2 CISH CLMN CNIH3 CNTNAP1 COL11A2 COL27A1 COL5A3 COL8A2 COL9A2 CORO6 CPEB1 CPNE9 CRACDL CREBRF CRNN CSAD CTNND2 CUEDC1 CUL9 CUX2 CYP4V2 CYP4X1 CYRIA DAPK2 DEF6 DENND6B DEPDC4 DEPDC5 DGKE DLGAP1 DMPK DNAAF19 DNAH1 DNAJC13 DNASE1 DOCK2 DOP1B DPEP1 DPP10 DPP6 DRAM1 EBI3 EDA EGR2 EHBP1L1 ELF4 EML2 ENDOD1 ENTREP2 EPHB6 ERMAP ESRRG EVX2 FADS6 FAM163B FAM20A FAM219A FAM47E FAM53B FAM78A FAM90A1 FBXL22 FCER2 FCHSD1 FCN3 FCRL6 FETUB FGD5 FILIP1L FOLR2 FRMD4B FRMD5 FSTL4 FZD1 GABRE GALNT10 GALNT6 GAREM1 GDPD1 GHRHR GNRH1 GOLGA6L7 GPR162 GPR3 GPR68 GPRIN2 GPSM3 GRIA4 GRIN2D GRIN3B GRM6 GUCA1B H2BC21 H6PD HAPLN2 HES3 HIVEP2 HMCN1 HMCN2 HMX2 HNF1A HNRNPA1L2 HOGA1 HRC HS3ST1 HSPA12B HTR7 IFT140 IGK IGSF22 IKZF1 ILDR1 INKA1 INSL3 IQCC IQCE IQGAP3 IRF1 IRF6 ITGA3 ITPKB ITPR1 KALRN KCNAB3 KCNG1 KCNH6 KCTD13 KCTD18 KDM1B KIAA1217 KIRREL2 KLC4 KLF4 KMT2D KRABD1 L3MBTL1 LAT LCE1C LEPR LGALS13 LILRA2 LINGO2 LKAAEAR1 LMX1A LPCAT2 LRRC10B LRRC27 LRRC34 LRRC8E LUZP2 MACF1 MAMSTR MAN2B2 MANSC1 MAP3K6 MAP4K2 MAPK4 MAT1A MATCAP1 MBD5 MCOLN2 MDFI MEDAG MELTF MGAT4A MIGA1 MITF MMP23B MMP25 MN1 MOGAT2 MOGAT3 MPIG6B MST1 MT1B MTHFD2L MTMR11 MVP MX2 MYBPC2 MYO18A MYO9B MYORG N4BP2L1 NAALADL1 NEDD9 NEURL1B NFASC NFATC1 NFATC2 NFE2 NHLH2 NHS NIPAL4 NKD2 NKX3-1 NOM1 NOS3 NOXO1 NPM2 NR0B2 NRBP2 NRROS NTF3 NTN5 NUDT18 NUTM1 NXPH3 ODF2L ONECUT1 OPCML OR10H1 OR11L1 OSM OVGP1 OXER1 P2RY1 PADI4 PAGE5 PAH PARP9 PCDHAC2 PCDHB10 PCDHB15 PCDHGB4 PCED1B PDCD1 PDZD2 PER1 PEX11A PGF PHF8 PIK3R5 PIP5K1B PITPNM3 PKD2L2 PKNOX2 PLA2G2D PLEKHA7 PLEKHH2 PLEKHM3 PLPP7 POM121C POMC POPDC1 POU3F1 POU3F3 PPFIA2 PPFIBP2 PPP1R3D PRAF2 PRH1 PRKCE PRMT8 PROK2 PROSER3 PROZ PRPH2 PRR14 PRR15 PRRG3 PTPN5 PURG RAB3D RABGEF1 RAPGEF3 RASAL3 RBBP8NL RBM14 RCSD1 RET RETSAT RIN2 RNASE4 RNF112 RNF150 RNF207 RNF214 ROBO2 ROM1 RORC RPS4Y1 RPS6KL1 RSPH1 RYR1 S100A2 S1PR3 SACK1G SCN5A SCN8A SCUBE1 SDK2 SDSL SEC31B SEPTIN3 SHC3 SHROOM4 SLC16A12 SLC22A15 SLC22A7 SLC25A18 SLC25A27 SLC46A1 SLC9A7 SLURP1 SMIM29 SNAI3 SORCS1 SORCS2 SPACDR SPANXD SPATA31D3 SPEM1 SPINK5 SPOCD1 SRCIN1 SRRM3 SSPN ST6GAL2 STAB1 STARD13 STPG1 STRIP2 STX1B STXBP5 SULT1C4 SYCP2L SYN1 SYN2 SYN3 SYNM SYT17 SYT7 SYT8 TBC1D32 TCERG1L TENM4 TEP1 TGFA TGM1 THBS2 THSD4 TIGD7 TMEM130 TMEM132D TMEM132E TMEM170B TMEM81 TOGARAM2 TP53TG3 TRADD TRIM38 TRIM66 TSHZ3 TSPAN18 TTLL3 TUBB8 TXNDC2 TYR UAP1L1 UBXN11 UCN3 ULBP3 UNC13A UNC13D USP20 USP51 VEGFC VILL VSIG1 VWA5B2 WAS WIPF1 XK XKR6 XPNPEP2 XRRA1 XYLT1 ZBTB10 ZC3H6 ZDHHC14 ZDHHC22 ZHX3 ZNF34 ZNF341 ZNF469 ZNF516 ZNF546 ZNF599 ZNF628 ZNF703 ZNF821 ZNF841 ZNF843 ZNF862 ZNF879

Column: 41598_2020_57723_MOESM5_ESM.xls-subsets-Urine-derived_renal_progenitors_iPSCs
Caption: Supplemental Table S7
Genes (141): ACOX2 ACTG2 ACTL6B AFP AHSP AK9 ANKRD45 APBB1IP ARHGDIB ARL15 ATG4A BHLHE40 BHMT BTBD19 C6orf52 CALCRL CAV2 CBR3 CGAS COL3A1 COL8A1 CRH CRIP1 CRYGD CTAG2 CXCR4 CYP39A1 DGKB DKK1 DLEU7 DNAAF11 DNAJA4 DNM3 DPPA2 EDN1 ELK4 EPSTI1 FAM162B FBXO4 FITM2 FMO4 FNDC7 GAN GH2 GJC3 GLIS3 GMPR GNG3 GPHA2 GPNMB GPR151 GREM1 GRIA3 H1-1 HACD4 HAPLN1 HAS2 HDX HMSD HNMT HOXB6 HS3ST2 IFT56 IGFBP7 IL15 IL4I1 ITGB3 KIRREL3 KLRG1 LAYN LGI1 LIX1 LOC100652777 LRRC24 LRTOMT MAB21L4 MAP10 MECOM MGAT4C MLKL MT1M MUC12 MYRFL NAAA NAALAD2 NEK11 NKG7 NKIRAS1 NPPB OPTC OR2T4 ORM2 PAX6 PDGFRA PLAC1 PLD6 PLEKHF2 POLN PPP1R36 PROKR1 RIT2 RLN2 RUNDC3B RWDD2B S100B SEMA3D SEMG1 SFT2D2 SLC10A7 SLC13A5 SLPI SNAI2 SP5 SPRR2F SSTR2 ST8SIA3 TAFA4 TBC1D19 TCEAL5 TCF23 TEX14 TIFA TMCC3 TMEM154 TNFAIP6 TRIM4 TRIM54 TSACC TSPYL5 TTC9B WDR5B WLS YAF2 ZHX1 ZNF248 ZNF350 ZNF486 ZNF619 ZNF677 ZNF726 ZNF79

Column: 41598_2020_57723_MOESM5_ESM.xls-subsets-Urine-derived_renal_progenitors_iPSCs_AND_B4_HFF_iPSC
Caption: Supplemental Table S7
Genes (145): ACOT1 ACSM1 ACTRT3 AFAP1L2 AKR1C1 ANKRD34B ANXA9 AP4S1 ARID5B BBS12 BCDIN3D BCL11B BEND6 BRIP1 BRWD3 CACNA2D3 CADPS CASP4 CAT CCDC102A CCDC160 CCL26 CD300E CDH11 CDH6 CDKL2 CEP19 CFAP418 CHP2 CHRNA5 CHRNA9 CLDN16 CLHC1 COL14A1 COL20A1 CPQ CPXM2 CR2 CREB3L3 CRYZ CST6 CUZD1 CXCL14 DACT1 DAZL DDX3Y DEPTOR DIPK1A DLC1 DNAJC28 DRC9 ELAC1 ENPP2 EPAS1 EVA1C FAM185A FAM3B FEZF1 FLRT2 FLRT3 FRZB GCGR GDPD3 GPR137C GRHL1 GRPR GSDME HESX1 HFE HLA-DQA1 HS3ST3B1 HS3ST5 ICAM5 IFIT5 ISM2 KCNE3 KCNK12 KIF19 LIMCH1 LMO7 LRRC17 MAP3K14 MDH1B MORC4 MT1H MX1 MYB MYOF NAP1L5 NEURL2 NEXN NIPAL2 NMRK1 NPFFR2 NPHP1 ODAD2 OR4X1 PCDHGB2 PDLIM3 PKD2L1 PLA2G7 PLCL2 PMCH PRICKLE2 PROS1 PRSS35 PXK QPCT RAB26 RFX2 SCML2 SETD9 SFRP5 SIX3 SLA SOAT1 STOX1 SYNPO SYT11 TAC1 THUMPD3 TM4SF18 TNFRSF11A TREML1 TRMO TRPM3 TYW3 VEPH1 VGLL3 VTI1A YPEL2 ZBTB25 ZDHHC20 ZNF107 ZNF177 ZNF214 ZNF235 ZNF285 ZNF324 ZNF550 ZNF559 ZNF562 ZNF565 ZNF571 ZNF680

Column: 41598_2020_57723_MOESM5_ESM.xls-subsets-Urine-derived_renal_progenitors_iPSCs_AND_ESCs
Caption: Supplemental Table S7
Genes (84): ACTL7B ANXA1 ARHGAP24 ASAH2 C12orf56 CALY CAPN6 CCDC68 CCNO CELA3A CFAP65 CNTFR CYP2J2 CYP3A5 DBH DCAF4L2 DNAAF3 DNAJC12 DNAJC15 DPYSL5 ECHDC3 EDA2R EFHC2 ETFRF1 F10 FAM227B FDXACB1 FOSL2 FPGT GAD2 GJB5 GPR132 GSTT1 GUCY2D H1-5 H2AC6 IL10RB IL17REL ISG20 KHDC1 KLHDC7B KLHL38 LAMA4 LGALS7 LINGO3 MFSD6 MGARP MMAA MSC MYL3 MYO1G MYOM2 NDRG1 NETO1 NUTM2A OR51D1 OSCP1 P2RY8 PCDH9 PCDHGA8 PCP4 PIGH PKD1L1 PKIB PLK3 PUS7L PYY RRAD SH3TC1 SHISA7 SLC22A2 SLC25A45 SPRR1A SYCE3 SYT4 TMEM79 TMEM86A ZFP28 ZNF501 ZNF502 ZNF582 ZNF595 ZNF81 ZNF880
